Gene lists read by software from the paper's tables and supplementary files (Rummagene). Names were converted to human gene symbols, whatever the organism studied; row order is not kept.

Genes (3): EXOSC9, EXOSC10, EXOSC2
Column: sensors-13-07399.nxml--Patient_No
Caption: clinical trial protocol (20090731R). Six males and two females were included in this study (**Table 1**)  The summarization of subjects of the trialWheeze Casep1p2p3p4p5p6p7p8

Paper: PMC3715267
